Paper: PMC12036881
Source: Rummagene, which extracts columns of genes from supplementary tables. Genes are given as human symbols even where the study used another organism, and not in the table's order.

Column: thnov15p5337s2.xlsx-Table_S3-Table_S3_Functionally_relevant_gene_sets_used_in_this_study_Related_to_Figure_S4J
Genes (50): ADORA2A BTLA BTNL2 CD160 CD2 CD200 CD200R1 CD226 CD244 CD27 CD274 CD276 CD28 CD40 CD40LG CD44 CD48 CD70 CD80 CD86 CTLA4 HAVCR2 HHLA2 ICOS ICOSLG IDO1 IDO2 KIR3DL1 LAG3 LAIR1 LGALS9 NRP1 PDCD1 PDCD1LG2 SLAMF1 TIGIT TMIGD2 TNFRSF14 TNFRSF18 TNFRSF25 TNFRSF4 TNFRSF8 TNFRSF9 TNFSF14 TNFSF15 TNFSF18 TNFSF4 TNFSF9 VSIR VTCN1

Column: thnov15p5337s2.xlsx-Table_S4-Table_S4_Functionally_relevant_gene_sets_used_in_this_study_Related_to_Figure_S8H
Genes (34): ATG5 BAX CALR CASP1 CASP8 CD4 CD8A CD8B CXCR3 EIF2AK3 ENTPD1 FOXP3 HMGB1 HSP90AA1 IFNA1 IFNB1 IFNG IFNGR1 IL10 IL17A IL17RA IL1B IL1R1 IL6 LY96 MYD88 NLRP3 NT5E P2RX7 PDIA3 PIK3CA PRF1 TLR4 TNF
